Paper: PMC10709209
Source: Rummagene, which extracts columns of genes from supplementary tables. Genes are given as human symbols even where the study used another organism, and not in the table's order.

Column: main.nxml--Item_No
Caption: correlation above 0.3 were decided as useful items for the scale and factor analysis. **Table 1**  Item total correlation of Forman Alzheimer's Disease Scale is shown belowFADS1FADS2FADS3FADS4FADS5FADS6FADS7FADS8FADS9FADS10FADS11
Genes (7): FADS3 FADS1 SCD FADS2 FADS6 DEGS2 DEGS1
